Source: Rummagene, which extracts columns of genes from supplementary tables. Genes are given as human symbols even where the study used another organism, and not in the table's order.

Genes (22): POMK, ADAM9, MDK, TSHZ2, VTCN1, MRPL13, CDH1, DIP2B, SLC3A2, DPYSL2, TNC, PARP8, RBPMS, SETD4, NOTCH2, NSD3, CD74, ZMYM2, ROCK1, SDC4, ATP1B1, GDF15
Column: 12916_2024_Article_3293.nxml-Table_2-Cancer_type

Paper: PMC10875826
